Source: Rummagene, which extracts columns of genes from supplementary tables. Genes are given as human symbols even where the study used another organism, and not in the table's order.

Genes (5): STAT2, STAT1, STAT6, STAT4, STAT3
Column: fphys-03-00069.nxml--STATs
Caption: to its corresponding transmembrane receptor complex. This leads to activation of the JAKs, including Jak**1**  Functions of STATs in liver fibrogenesisSTAT1STAT2STAT3STAT4STAT5STAT6

Paper: PMC3318231
